Paper: PMC4544034 (part 1 of 4)
Gene lists read by software from the paper's tables and supplementary files (Rummagene). Names were converted to human gene symbols, whatever the organism studied; row order is not kept.

Column: srep13413-s1.xls-Table_S2-Unnamed_2
Caption: Supplementary Tables S1-S5
Genes (1383): HIGD1A EPSTI1 ACP5 BCAT2 ACOT13 ARMC7 ATXN7L1 ATP1B2 MAB21L4 COX10 CSN1S1 CCRL2 ABCA8 DKK3 INTS6L EI24 CXCL9 HBG2 ECSIT TEX55 GATA4 DNAJC17 EOMES FDX2 COPA CCL13 ANKRD42 ATMIN COL8A2 IGSF1 ACYP2 FAM3D DEFB119 ATP5MC3 COPS4 FAM86B2 FBXO34 COPZ1 CBLC ACSBG1 IER2 DUOX1 DMC1 IDH1 ARIH2 ATP1A2 ASH2L ATP6V1B2 UQCC6 SYP HYKK PCDHGB4 RPS6KL1 EGFLAM PANX1 LAMC2 CHML ZIM2 MPLKIP SANBR TERB2 CATSPER1 ANAPC13 BYSL ADSS2 AGXT ADAM21 FIP1L1 DDX60 DPP3 GID4 COG4 FYCO1 MAGEB1 BBX ADORA1 ASF1A CHL1 DMD PPP1R18 GYPC HDAC10 ALDH3B2 RAB40AL APCS BPIFC DAGLB ARID1B COA7 DLX6 ARHGDIA BOLA3 MCMBP CHPT1 CTNNA2 COL4A1 PDE4D KATNB1 MT1G AP3D1 CCDC110 CCR6 KDR CSTPP1 MROH2B BCL10 AGT AKNA PHYHIP APCDD1 ANKRD13D GALNT1 ZNF460 EDNRA SMIM19 OR2AG1 CFAP20 DRD2 FBXL14 CD84 B3GLCT GIPR GDF5 ABAT NEK6 CENPB CTSK ELP5 CDH1 EIF5AL1 ARSJ ABLIM3 ARMCX5 PLEKHO2 CAMK1 AP4E1 ENTPD4 C5AR1 PUS10 SCN2B FREM1 SPTSSB CAND1 SPACDR SIMC1 SS18L1 CCKBR MCUB ATF7 CXCL10 PRSS33 C9orf50 CGB7 OBP2B BMF EGR4 AGPAT5 REX1BD RYR3 EIF4E CANT1 NR1D2 ANKRD45 COL1A1 SPINK6 C15orf61 IQCN COA5 B3GNT8 BBS10 CC2D2B CBLL1 CD1C MVD KLRC3 ATP8A2 ACAT1 KDELR2 MARVELD3 GPR27 LYZL2 GPR158 GATA3 KCNMB4 CCDC88C ATP6V0E2 FRMD6 SPDL1 ATG10 AKR1B10 BFSP2 ABI2 FLG2 MFSD2A AGFG1 ARAP3 ACVR1B C1orf146 CTCFL TRMT13 ARL8B AK3 NOBOX B4GALT5 MYL10 ZNF232 PDE8A ELF4 HPS5 ANKRD13C CRY1 ALX4 ENY2 EPHA2 BLCAP C6orf47 ARID3B ARPC4 BCS1L SAPCD2 CCNH CDK9 LACTB GLB1L2 AKR7L GRP BICD2 RARRES1 TMEM268 ARMCX1 BAP1 BTG3 POPDC1 GNG13 CDKN1A CCNL1 APLNR DCST2 CAMK2G CYP4Z1 ACP3 GLB1 CT45A3 RGS21 IL20 CCDC116 FOXP2 ACTG2 AP3B2 C2CD4D TNFRSF21 TUFT1 AHCYL1 E2F5 FSTL4 CCDC167 RIMS2 ARHGDIG ABHD4 DENND4A COPS3 PER2 CFAP96 ABCG5 RSRP1 DHX8 EHD4 CLASP2 DOC2B CITED1 ARFRP1 EPGN BCL6 TMEM245 BTN3A1 RALGAPA2 LCN1 ALMS1 SPRTN CATSPERT DKC1 C8orf48 ACACB FOXL1 GOLGA5 METTL26 ACOT2 MIEN1 C1orf174 ATXN2 ARHGEF5 RIMBP3 ALDH4A1 TEKTIP1 CCDC57 SOX13 SERPINB3 MAGEA4 NAGS BCL9L EDC3 LACC1 CCDC126 ATP8B1 ARL4A DYNLT1 DHX57 DRD5 ZAR1 DEFA6 DEDD2 BMP6 DNM1L C14orf119 AMY1A BDKRB2 ADIG ARHGAP32 DNAJA1 DYNAP CREM B4GALT2 ANKRD2 INA AKAP11 ATG16L2 DGLUCY PGGHG AMT DDX3Y COPRS IFIT2 C6orf62 POU2AF3 RUNX2 GSTA4 CEBPD MVB12B FCN1 APOA1 MMP15 AMIGO2 CSAG3 ABHD18 LRRFIP1 PCDHA6 ALG6 CHD2 MUSK FAP CD248 CEP57 CT45A2 EPOP HBA2 BMP5 GPC4 ATL2 FAXDC2 BEST2 C6orf89 ANXA8 ADCYAP1R1 CS ATP1B4 ENO1 IL10RB SLC9A3 CCL2 APLF ZIC4 FOSL2 LAMTOR1 ANKRD9 COA3 C6orf58 CXCL1 CCDC7 GAD2 C9orf40 ATG4C CDC14C ARGLU1 SLC17A6 CARNMT1 CYP4F12 PDCD5 RBBP8NL CALM1 GSR BAGE TUBA3C DOK1 BRSK1 BBS12 ARPC2 ANKRD10 CDKL1 ARL15 RHEX WDPCP BRD3 ZNF48 DHX34 ETV2 SLC9A1 CCDC85C SELENOI VCPKMT CRAMP1 CLSTN1 OR2T5 UTP4 GAB1 OR6C70 AP3S2 C4orf33 ARL2BP ALAS2 PLEKHS1 OR2J3 MARS2 SPOUT1 AGTPBP1 NARF ARHGAP17 FLACC1 FCRL6 AMN DAG1 CD300A CC2D2A C10orf67 BRCA2 ARNT2 CNBP ASPM COQ10B CCSAP C12orf75 EDN3 SLC49A4 TSR3 CDC42EP1 FRG2C CCL3L3 CDA HIVEP1 ATP5F1D BSN AADAT CCDC92 LIM2 ARL4C CPSF2 DDX17 ASNS LRCH1 CCS GET3 BRME1 IGF2BP2 ANKMY2 MAGED4 C19orf25 CLCN6 BNIP5 ZDHHC9 ANKRD36 STUM EVA1B COMMD2 ITPRIP SSR4 ISM2 C10orf62 C10orf120 LRRC73 C12orf43 APBA3 CRYBB1 BMERB1 CYBRD1 BCOR ARSB DMRTC1B ALG10 CHSY1 GTF3C1 AURKA OR4F5 INAVA ATG101 CLEC12B PXDC1 CARS2 TRIM31 STARD3 GJA10 TP53TG3B DISP1 IL5 BRD7 C12orf57 GCFC2 C10orf90 LRATD2 BPIFB3 AMDHD2 BTK OR14I1 CTNNBIP1 GBE1 PIWIL1 COX15 DMAC2L CYP7B1 GMNN ACHE TEKTL1 CCL4 SRPRB DBNDD2 IFNA16 FABP12 DUOXA2 CHMP1B C19orf33 CCDC172 CBFA2T2 ATP13A3 CAAP1 CDK15 RTRAF DGKB M6PR SLC75A1 KLHL3 PMP2 GPBAR1 HAVCR1 C14orf93 C12orf76 FOXL2 NEURL3 PCDHB12 MOB3C EVI5 E2F1 RNF148 C1orf52 C1QTNF9 LRRC59 COL20A1 IGSF3 CCDC71 CDC42EP4 PTPRF BTRC RBFA CARD18 CABLES1 ATP6V0A2 HTR3C DIP2C ARL17B KEAP1 OR6T1 CRIPTO3 GRINA PAX3 ATG7 DLG1 LMNA VWA5A RNF175 KRT12 CACFD1 CCT4 ARHGDIB CHI3L2 LRP5 ANGPT1 KIF1C ATG4A APC2 ASB3 CCDC9B IRF9 GLI2 GPR4 SCN9A ALDH1A3 CT83 HAVCR2 ENOX2 ANKRD12 MLX CDC42BPB APOL2 OOEP CCDC141 FAM162A IL1A EPHA1 CLEC4E KIR2DL3 AKR1B1 ATP6V1G1 ADARB1 CCDC134 CD58 CDR2 BUD13 ITLN1 STPG3 C1orf216 ANAPC5 CABP4 FCGRT TIMM21 CYP39A1 ANGPT4 TSC22D3 MOSMO C1orf115 DDX1 DDI2 DLK2 MZT1 GPRASP3 C17orf58 AIFM1 EBAG9 AVPR2 BRD8 C5orf15 KLHL10 PCDHA2 IGFL4 ADCY1 ME2 CUX2 DTNBP1 CBFB SLIT1 ACTN3 PRR29 GUF1 CABLES2 ANKRD39 TAS1R2 ANAPC10 FOXD4 CCR1 BMP8B IFT43 FAM181A H1-0 CASTOR1 CD82 CCL8 CDYL2 IL11 DDX60L KIF5B DRP2 BAIAP2L2 HLCS BLOC1S1 DDOST COMT ATG2B ATP1A4 ITGA2 MAPKAPK2 ACSL5 ASB8 INSR OSM ADH7 APOBEC3H ANXA2 HAPSTR1 PLAG1 CILP2 BAG4 ANGPT2 DEGS2 SPIC CA8 HID1 NREP CAMK2N1 CD207 ECE2 DDX28 PRXL2B MVK HENMT1 MLEC EID3 DLX2 ANO7 H4C5 RIPK2 IRF2BPL ATP8A1 AP2A1 BPIFB6 ARMCX2 NT5C3A GPN1 SRSF3 BCAR3 GNL3 ABCB4 ANXA2R CCNI2 CHST14 KATNBL1 STPG1 PFDN5 ATF6 CASK PDLIM4 ALOX12B CDK14 ACRV1 PDE4A PDIA5 TMEM259 CBX5 SPMIP5 ARL14EP DAGLA GPATCH2 ANKRD35 RAB37 IFNB1 BORCS6 PDGFA ADPRS CFAP47 ELOVL6 ACSM2A GABRB3 AKR1C2 CTSG ERI2 SAMD11 C12orf60 CYCS COX7B2 BCL2L13 CLNS1A LYPD1 ATAD2B CRYBA2 BOD1 BTBD10 AKR1B15 MINDY4 ANKRD36B CRADD PLEKHG7 ARV1 ARHGEF39 AMIGO1 TMIE LARP4B CRYBG3 AMPD2 MPC1 C8orf74 RTL8A SPMIP7 AP2A2 CLU CYP26A1 UTP25 IL10 CHGB BRD2 COL6A1 BIK CORO1C CD274 ENKD1 MROH9 APLP1 TKT MERTK ST6GALNAC2 CMTM2 CCNE1 IL34 F8A1 CLEC2D ELOVL5 DKK1 CDYL HLA-A ETF1 DOCK9 LIAT1 CCDC183 GAGE1 EHMT2 ACLY ASB1 DEPDC1B PGC SLC18A3 GBP5 REG1A HSD17B1 SDC4 EMC8 CHRNA9 RITA1 BLNK HMGB4 ADGRV1 CLP1 CALM3 DCLK1 ADH1B FRRS1L DHRS3 ARHGEF15 CALML5 CSPG4 ACTMAP C3orf70 ATXN7 CASP10 SPINDOC MSMB AJAP1 BACE1 APOBEC1 NFKB2 ZP3 CANX PSMF1 CCNJL LIPA DND1 ADIPOR2 IL19 CBLL2 CNTNAP1 CREB3L1 NDNF FAXC DECR1 RTL10 BCL2L2 GLIS2 ANKRD30B MMP8 ASCC3 CRB3 CLPTM1 CYP2B6 CAMLG CLCN7 RACK1 SLITRK2 OR7A5 KYAT1 PGA5 MTURN CD93 CDKN2A ACKR1 HNMT TCP11L1 EAF1 ARMH4 CPED1 ARFGAP2 SPECC1 DYRK4 ATP13A2 MICAL3 APEH BRK1 CWC25 BTNL9 CFC1B ADAMTS5 ANKFY1 FOXO3 FAM181B CACNA2D4 BTBD3 FBXL6 ARF5 ATAD2 CRACDL EYA3 TSPY1 GPR15LG DIP2B COPG1 CREBL2 PROSER1 PRAMEF10 CDC37L1 GDF11 C16orf46 CFAP68 DNAJB9 CYBA AXIN1 CTSL KCNN4 AQP10 LMO2 ARHGEF37 GSDMD ANKRD29 COG1 CYYR1 SERTM1 LRRC47 CCN1 B3GALT6 EEF1E1 CCKAR RTCB ZNF443 LRP10 CPM ABHD12B CLDN16 CNTN4 AP1G1 FILIP1 LTBP1 CETN1 GRIP1 ARL13B HMX2 RGS17 CIBAR1 GALNT3 TSLIG2 IER5 OXT PMEL PRB3 SACK1F BID MYADM ALX3 BCAS4 COL4A4 HLA-DQB1 LAMP2 MTM1 COLGALT2 EPHA7 CDH26 PI4K2A EMB AZI2 EFS CCL28 CGAS BAD EOGT BBS5 CCR8 CCNYL1 DEFA4 AKAP9 PROCA1 ALKBH6 GLB1L3 CCDC9 DNTTIP2 CYB5R5 EXOC3L1 B3GALNT2 GTF2IRD2 ASXL1 CDHR2 ARHGAP9 APOBEC3C GPR39 KIF26B ALOX15B NCBP3 PAXX DERL3 COQ2 MMRN1 EIF4A1 ARPP19 GOLM1 GOLGA6B ATG12 POTEE ATP6V0A4 FAT4 FAAP100 ARL14 GCHFR TOP6BL MEX3A ATP6V0C PAPPA2 CTNND2 GATA1 CLHC1 GLIPR1 EPM2AIP1 ANKRD6 GDE1 ARMC3 CPA6 DNAJC1 C12orf56 CYB5A MROH8 AQP8 C2CD2 GAL3ST1 C1orf122 CELA3A KCTD14 BICD1 SKIDA1 MUC7 CCDC70 DOCK10 ALOX5 MAP2K6 CDV3 PHETA1 HDGFL1 ATP8B3 C1RL POTED MPIG6B ANKFN1 C4BPA SPATA31A5 ASAP2 GAGE12D ARRB2 BRD1 EPN2 C20orf202 RETREG3 LURAP1 ARRB1 MGRN1 ANGPTL7 IAPP ANKRD22 CRIP1 NIPSNAP3A MAP3K7CL IL17F ADRB1 ACTN2 HSF4 AGPAT3 NR4A1 FSAF1 DCTN2 OAS1 CALU CPSF3 CLIC4 CLDN9 FEZ1 CASKIN1 C2orf78 HTR1F HMBS DUSP19 TPST1 GFOD1 CRELD2 OC90 AMIGO3 MASP1 CDH3 ALDH3B1 IVD HOXC11 AKT2 CLOCK ATRNL1 BCKDK TMEM256 CC2D1A IFITM2 KRT14 DUS1L BOLA2 EIF3J VPS35L EME2 AAMDC OXLD1 BECN1 DDX52 STARD7 FAM131A TMEM74B MYH9 BUD31 AP2M1 ANKRD44 CRIP2 CXCL3 DUSP1 LRRC49 KRTAP13-4 GALNT5 SMIM7 BRINP2 CUX1 IL4R MX2 DDIAS COQ5 BTN2A1 C20orf96 FAM177A1 MS4A6E CELSR1 C16orf86 DACT1 ARPP21 CAMK4 ELK3 CD163L1 CACTIN FRAS1 NXPE3 FOXQ1 ATAD3C GUCY2D C18orf54 ZFAND4 CALCA FAM204A CD46 TMEM273 INSIG2 ZFAND5 DNAH8 CACNB3 C1orf210 EIF4EBP1 HK2 GPR108 DSTN GTF2IRD1 C8orf34 ABCC12 ASAP1 MRNIP CATSPERZ ZBTB16 BBS4 ATP5MF AP2S1 BAZ2A CCDC43 CCDC112 AXL ARHGEF16 C1GALT1C1 JCHAIN GPX1 VSTM4 OR1L1 GDPD1 WNT1 ANTXR1 NRBP2 BOP1 KLF11 FBXO38 CAB39 DNMBP EMSY BTNL8 ARHGEF17 C4orf46 GFPT2 CPEB3 ITGBL1 ERICH1 PWWP3B PENK ATP5MGL ANKRD11 CIMIP4 CD200R1 CDKL2 CTR9 OPRM1 FAM217A SCGB2B2 TNFRSF10D IMPDH1 B3GNT3 DGAT1 LPAR4 CLDN17 BLOC1S4 BAK1 ACOX1 MMP26 ATAD3B FATE1 NXN DORIP1 LAMA5 BRPF3 MANSC1 CSMD2 B4GALT7 AVPR1B ATP11B IL27RA H2AC6 OPRD1 EIF1 AIFM3 CUL5 EARS2 ADCY8 FRMPD4 ELP3 OS9 PIR BAIAP2L1 CYB561A3 CCNY ALKBH4 HMCES JUND TMEM132D CD5L MUCL1 ABRACL DNAJC9 ZNF703 AUH SPRING1 AMN1 ACSF2 GPSM1 AP1M2 C16orf89 AOC2 HRCT1 OR10H1 SPDYE5 SZRD1 ERG28 CMTM5 MAVS FBXO42 SLC35A1 DPF3 HOXA3 AMOT TFF2 C1D NOP9 CENPN PHAF1 COL25A1 CDK10 SCGB2A1 EFNA5 TEDC2 PTHLH DLGAP4 CTF1 ALG2 ATP5MG COQ4 BIN3 CNPY3 CSRNP1 TMEM230 RIOX1 HOXC5 GJD3 OGFOD3 KLHDC8B WDR83OS C1orf50 LRTM1 ARHGAP8 CASS4 FBXO4 AHNAK2 PRR30 CDC14A GFI1B PPFIA2 EZR INTS13 ARX ANKRD34B ARL8A EEF1G ATL1 PRAMEF4 NTS CATSPER2 ETV3L ANO3 BEND7 DUSP5 FUT2 ANXA11 SERPINA12 APOO FAM177B APEX2 BRICD5 PTPRU ANKH ESAM NTPCR FYB2 CCL5 ACOXL IL13RA1 TEC LOC728392 SNX8 SCG3 BACC1 EFR3A C15orf62 CHAF1B EFCAB5 ARHGAP11A XXYLT1 KCND3 CHST15 DMKN PFN1 GPR21 CD81 AVL9 ATCAY CCDC28A ATF2 ASXL3 CIZ1 ELMO2 FGF21 CD22 ATP1A1 ACTRT2 SHROOM2 CEP72 CAPN9 F2R ACBD4 CDR2L RASSF6 ARHGAP5 CD44 ADGRB3 GEM P3H3

Column: srep13413-s1.xls-Table_S2-Unnamed_3
Caption: Supplementary Tables S1-S5
Genes (1277): AP3M1 CCDC15 C7 MINPP1 CSNK1E CEND1 CA5B EXD1 FUBP1 IRX4 CDADC1 BCAT1 PRR4 CDCA4 SAPCD1 GTPBP2 CMTM1 NAA10 C4orf17 GRAMD1A FKBP4 COG8 CTAGE4 CWC27 LIF CMC2 KDF1 BRF1 AGK CDC37 ELK4 MLXIP SLC67A2 DLAT ATP6V1G2 GPANK1 PLOD3 GP6 MARCKSL1 KRI1 CXCL14 CNN2 KITLG CDK5R1 PAK6 IGBP1 WDCP APOBEC4 MAL2 EPN1 CYP2C19 GAGE2D SLIRP TRPV1 KLF6 CYSLTR2 NYNRIN CNKSR1 CACNA1G AJM1 AMY2A CELF6 MAPRE1 CLEC2A DOK5 FEM1C SHOX C2orf15 CCDC102B BFSP1 SEMA3E GADD45B NTF4 CD2BP2 HPF1 HLA-DRB1 FXN LMCD1 OR51E2 TLDC2 CCDC3 CRACR2B GJB4 MTNAP1 UPK3BL1 CHURC1 ERICH6B SPDYE6 HIPK2 UVSSA FLRT2 CCR4 SALL3 QNG1 CXorf38 PPM1H DEFB118 BTBD16 CDC16 LYRM1 CLDN22 EPCIP PCBP4 IBA57 BARD1 MTSS1 HERC5 DOCK1 TIMD4 CPT1A DIP2A BCL2L15 MSANTD2 EFCAB11 MAPK14 HTR3E MAP10 ZNF341 PPP2R5B CRH HDC HIGD2A OAS2 SLC14A1 CXCR1 FCRL5 NRP2 FBXW10 IFTAP ADGRA2 SBK2 MBTPS2 CSN3 SINHCAF GCH1 PRAMEF6 LIG4 DHX9 AGTR1 CORO7 SSTR2 BIRC5 CASP8AP2 CLEC17A SETD4 FAF1 DLEC1 BEND4 CCDC69 ELL DPP8 IFNA2 NOA1 LTBP4 BUB1B ATP6V0E1 SOHLH2 H2AC20 AGAP4 BTBD19 ATP5PO PKD1L2 CARD8 FOSL1 RBBP8 OR10H2 CDK5RAP1 PCDHB14 RPIA LRTOMT ZNF700 ADGRD2 CCL22 IQSEC3 TAMALIN DDRGK1 GJD4 EHD1 WEE1 ARHGAP12 HGH1 CABS1 CFD HES7 GAK F3 STAG3 ZNF695 IL33R CEP250 CAV1 GNL2 CDHR5 CNTN5 CDH5 ADGRA1 CHIA ERN1 AURKAIP1 ERMP1 FLCN HSBP1 ASCC2 KLC1 COQ6 INPP4A PRR32 GLRA3 METTL2A CORO2A CCL21 HACL1 EDC4 FRRS1 NT5DC1 GPR82 CYFIP1 SPX BMPR1A ADI1 TMEM141 GPR174 CCNE2 HOXA6 ROBO1 DDX23 B3GALT5 CD24 LGALS3 TSBP1 MANBA EML1 APOA2 ADAD1 CDH10 H3C6 NICOL1 CCDC51 CNTN3 CTNNA1 IPO11 GSTM2 FMNL2 B4GALT3 IRF7 ARHGEF11 BBLN C6orf120 ARRDC3 TIMMDC1 MMS19 COMMD6 FLG ERMAP TMEM243 H3C4 ARK2N ETV7 ANO5 CATSPERG AMACR MAPKAPK3 CBX8 DHRSX HDLBP C1R CYB561 PSTK ETS2 ARPC1B HDHD3 PARM1 IL20RA DNAJC14 CCDC185 CACHD1 TMT1A SMCO4 HLA-DQB2 AWAT1 SPATA33 CHFR BRI3BP CDC34 HOXA1 MIS18BP1 CCM2L COTL1 DLG5 DMXL2 CLEC14A STKLD1 GREB1L ZCCHC12 UQCC2 LILRA1 CPVL EDARADD APH1B GLIS3 FBXO31 ESYT1 SERPINB4 MNMIP1 EFEMP1 CDC123 NCAM2 IL17A MYL5 ATRX VAX1 DCHS2 IL1B CD2 AKR1C3 ATG4D ZNF365 BNIP3L RNASE3 IFRD2 COX14 SLCO2A1 EEF1D F13A1 ECE1 IQUB BMP15 PDCD10 DNM2 DNAJA4 DERL2 CNN3 F2RL3 CAPZA2 ERI1 APLP2 AQP12A NMI CENPL CA4 FAM216A SPATA31F1 MDK M1AP ACSBG2 KLHL11 EGLN2 INTS15 BRSK2 CHAC2 CXCR5 LEF1 IFNK PARP10 FAM110A ACOT12 PHF5A DENND2A HAS2 ATF6B MCL1 REG3A CLDND1 CEP164 CALCRL KIF7 FOXA3 CREBRF AQP3 C19orf53 METTL23 ANKRD31 EGR1 HAND1 CYSRT1 NOTO LRRC4 OSER1 ZNF124 NR4A2 CAPNS2 NOP10 NOXRED1 NBPF4 BIVM C2orf68 SCNN1A BRMS1 LHX2 COL17A1 RPUSD2 MROH7 AP3B1 ENGASE C1orf53 DEFB103B CDKN1C AKR1C4 COL1A2 BAIAP3 ATP1B1 SOCS2 VASP ERGIC3 OARD1 CLTA ANK3 NPR3 THBS2 ATP6V0A1 CEMP1 COL6A2 HYAL3 GSTO1 EREG KRT33B IFIT3 FAAP20 EIF2A CDC42EP5 BNIP2 ATP2A2 BTG4 HMOX1 AGO1 PCDHB11 CAP2 RP9 IL7R DIAPH1 COL12A1 ZNF536 NIPAL2 CYTH3 TSPOAP1 FLVCR1 CMAS C1orf21 CT47B1 OR7C1 NMRK1 ISG15 LYSET CD302 ETFA ATP6V0D2 BAG5 CPXM1 OR4D10 ERMN CFTR LYPLA2 BLOC1S2 TBC1D22A CCL18 DBX2 KHDC1 ATG4B CYP27C1 ADHFE1 CLBA1 ELP6 DLGAP2 DNAAF9 SHC2 GLT6D1 DIS3 MBNL2 APOD AGTR2 DTX4 NIPA2 BTNL3 DAPK2 ELAC1 G6PD MLPH CEP192 MRGPRX2 PCDHA12 POMP PGBDF TCAIM SLC38A11 RNF122 AMER3 IL23A EPCAM EIF4G1 DVL1 CRTAP PGM2L1 CFL2 CYP51A1 CLCA2 TNNT2 CNOT2 SLC1A5 NAMPT HARBI1 KAT2A KLF10 ABCC6 CCDC102A MYBL1 PCDHA3 GMEB1 F8 ARMC9 COL13A1 AMFR PCNX4 IARS2 DMAC2 POTEF POGLUT1 EWSR1 PPRC1 CTSZ DNAAF2 KIAA0319L BCL7A CTH AGRP CAMK1G CDC27 DFFA REG1B GUCY1B1 KRTAP12-4 SLX4IP PLEKHA1 BPIFA1 CHTF18 FGD6 FAT3 GDF10 MMP1 RTF2 KIR3DL1 BTN3A2 DNAJB1 CNPY2 NYAP1 ARHGAP22 DNAJC2 CSAG1 CIMAP1C DMXL1 KYNU MAGEC1 ENOX1 EPN3 API5 CEP95 ATL3 EXOC8 GNGT1 NSUN2 CENPV ANK1 ANXA7 SELENOM ACSM1 SNAP23 ABHD16B FNDC11 C22orf39 MIDN OSBPL5 HRH1 IQSEC2 ZFTA RMI2 FZD2 GPR12 CD1E NPLOC4 METTL25 CELF1 RPL10 CCDC97 CLEC16A MGAT2 MARK3 GOLGA8G FLOT1 CTSF CETP PRKG2 BCL2L10 CIB2 RBCK1 APOF SYT3 PGBD4 TMEM215 ARHGAP25 YBEY HFM1 BICC1 FPGS ARL6 INSYN2B DICER1 AGO4 AOPEP CRTC3 ADPRM GPR135 BCAS1 DERL1 N4BP2L1 EIF5A2 MOXD1 RFPL1 CCAR1 FCHO2 CYP26B1 GLCE NUDCD3 VRTN ERH TMEM121 SHLD1 BEST3 C4orf36 COPS7B PLGRKT CDC42BPA DGCR2 KALRN BCAS2 LPIN1 CUL4A FFAR3 ODR4 MAP3K11 CALHM2 RTL8B CCDC73 CDK18 DNAJA2 GSPT1 ILRUN CMTM6 BCDIN3D DHPS CDK5RAP2 EIF1AY AP4B1 COL19A1 FRG2 ACSM3 CADPS QTGAL GSKIP ARPC5L CELA3B MCFD2 HSP90AA1 AQR CEP89 SNAI1 DNAJB4 CEP55 ODAM HOOK2 ACTN1 EEIG2 GPR32 CPSF4 DUOXA1 INKA2 SCGB1D2 FXR2 DARS2 ARHGAP19 CLEC2B IL36G TNFRSF17 NHSL1 FCGBP CCDC170 DENND2B NR2C2AP DIO1 PLCD3 MAEL HPS1 LTBP2 ARHGAP26 ARL3 CLIP3 PCDH1 CASP3 MCCC2 C11orf21 GGA2 CNOT11 LDLRAD4 KIAA0040 PARP14 MED26 GPR20 HEYL CALCB IFITM3 AGPAT2 RFK IL40 ZNF774 HMSD TCF21 ETFBKMT TRMT9B RTP2 HSD17B11 NES SNORC ELF3 ARL10 ANKIB1 CD80 PLLP FOXD3 BCL2L11 RTN1 COX19 B3GNT2 CYB5B CEP70 CEACAM3 AIRIM LIN54 PAQR8 FUT6 PARP9 GLRX3 AGBL1 GOLPH3 GMDS CROCC DYNLRB1 CAD DES CLN6 PHETA2 LAPTM4A EMC10 GPR50 NAGPA CMTM7 RAB40A TRAPPC11 FIG4 OSMR BSCL2 PRKCSH TNFSF11 FKBP15 SPATC1L CENPO FKBP2 RCCD1 ZYX ATP9A JRKL ARR3 SERTAD3 RIIAD1 CCDC47 MTX3 ATF1 ACOT4 IL7 NFATC1 IFIH1 TTC9C KCNH4 SQLE GINM1 FAM9A GCM1 DCAF7 MAB21L3 C8orf33 ADRA2A TMA7 SPRYD7 DNAJB6 BNC1 BRS3 POR ING2 NAV2 HOXA4 BCL11B COA4 LAPTM4B APOBEC3F SYNE4 KCNF1 CAP1 DTD2 CACNA2D3 FRA10AC1 ASTN2 DLGAP1 IMPG1 TMEM41A INSRR MACROH2A2 CNGA1 BBS9 BTN2A2 APOL6 COBLL1 OR4N2 SUSD3 SRSF7 KCTD4 EVA1A ARID4B CUL9 ICMT ZNF679 BORCS7 AK2 BMP7 PHF8 H1-10 NEDD4L DNAH14 MT1H CFL1 NFKBIE INF2 PLEK2 BAG1 ADSS1 MMP7 FBXO41 CLIC5 ENSA RABL6 FYTTD1 ERBB3 PLAUR IFNA7 ADAMTS12 NAGLU PPFIBP2 MTRES1 SMG8 CYP4F22 JAG1 CYP19A1 RNF43 SELENOH EPB41L5 PTMA FCRL4 KRT16 DAD1 F11R SMIM14 KSR2 PER3 HS3ST1 ARHGAP31 LYPLA1 CKMT1A UQCC4 IFI16 CAMKK2 CALCOCO1 GFRA1 LIAS DLGAP3 CEP57L1 DPYSL3 DDX59 OTP CNTLN CD163 AKR7A2 C3orf18 ACSM5 COA6 ADRB3 EMD SLAMF9 WDR97 MDFI CCL4L2 HBB SIGLECL1 CEMIP CCNF MED8 AMOTL2 GPRC5C EVX1 KCTD5 C14orf132 CATSPERE GNAI1 MAP3K6 EIF3B PRSS38 CPLANE2 ZNF768 MCOLN3 HECTD3 PEX12 RTL8C BRPF1 ATP10A CAMKMT C6orf141 R3HDM4 C9orf153 SCML1 EDAR NET1 GNB1 SFRP5 CSN2 OTULINL HSDL2 SWSAP1 TSPY2 CHKA DCUN1D5 NMUR1 KXD1 ERCC3 NAT16 TFG APLN GGTLC2 FAM171B PCDHGB5 CHMP4A NKAIN4 LIPH CDC42 TMEM248 MCM4 DPP7 GPR180 CA1 KDM6B HTR3A GPR26 OPRL1 DENND4B TAMM41 CHEK1 DPH3 FAM9B SPTSSA FBXW11 CHMP1A AARD ATR STRIP2 ACSL1 FGF12 CCDC7 CARS1 BCAS3 GPBP1L1 TPGS2 CYB5R3 PDIA2 ZNF878 CHMP6 HECTD4 CRY2 HNRNPF RGS10 DLX3 AK8 BUB3 NAXD PLA2R1 BMP2K EIF3F NRG4 PLXNC1 DUSP21 SLC6A8 FHIP2B AMELX MYC DNAJC10 BDH2 POFUT1 EEFSEC HBD DACH1 SPMIP4 MYL6 CEP170 ARMH1 CIT ERBB2 ATP6V1B1 TMEM170A OVOL1 PROP1 SUFU SHANK1 SMIM15 HDAC4 RGS22 CAPN11 ASB4 SLC24A5 CLEC10A MAP3K8 RTP5 BTBD7 HDAC1 KLRG2 FAM174C PPM1N B3GNT6 ATP6V1E1 CCL23 CCDC149 COL9A1 TMEM132A ASH1L DIPK1B GARIN5A GAB3 CEACAM7 AMDHD1 GAR1 G6PC3 ADIPOQ DPAGT1 ARSL TUBA3D CASZ1 CCL17 CARD16 DHX30 CINP C8orf76 LPAR6 C2orf76 CUL3 FAM110D CSTF2 NLRC5 CDSN CH25H NUDCD2 BARX2 BSG DUSP2 RAB21 GABPB1 CR1 BCAN CD83 ARRDC5 FAM50B ATP7A FAM221A CNNM1 GADD45A ATG9B EPS15L1 RBM48 BLVRA IRF6 CIMAP3 HARS1 CALML6 DNAJB11 CHN2 MEIOB MID1 EPB41 COPB2 BLK FAM3B STOM C11orf68 SCRT2 CBX6 ATP5F1A FAM186A DHODH RALB DCAF8 NSRP1 PPM1E CAPNS1 EVI5L CALML4 ACTL10 PRB1 WBP2 AKAP19 KAT2B DRAP1 TRMO BRWD3 COL4A2 ATP5PD CD151 HSPA12A HOOK1 IKZF4 FAM76A LGALS1 CNOT6 CRK FKBP1A RBM15 GNLY HSD17B10 CLCA1 DCTN1 GATA6 GLO1 DDX5 SERPINE1 PDE3A RAB11FIP2 ARSH TMEM234 ACADSB NOL3 GTF3A COG2 ARHGAP42 ALDOB METTL22 IBSP JAKMIP1 CPSF7 DHRS1 FASTKD1 CKS1B FAM135A TMEM258 LMAN1 RSPO1 ABCG8 KIAA1549L ATP6V1A FAM117B INTS1 TVP23B FANCG SACK1C CDC42SE1 CABP1 CATSPERB MATN4 DCLRE1A DNAJC25 CXCL12 ZDHHC18 ANTXRL HEXA CCDC86 HLA-B KSR1 EBF4 TGDS INTS3 LY96 COA8 CCT2 SCN5A CCDC59 EPS8L2 FAM76B EGLN1 CCDC136 SMOC1 ARL6IP5 CNPY4 ARMCX6 H4C8 PCDHGA12 BCO1 CTBP1 OR2L3 CD300LG PLPPR4 IL36B CENPM MCUR1 CRLS1 GDF15 JUN KLF13 RAPGEF2 C3orf38 OSBPL7 IQCE ARMC2 HTRA3 DSC1 TEAD2 MFSD11 BMX PIANP EPHX3 ATP6V0D1 ACSS3 CCDC190 SNX31 GUCA1B BABAM2 DBI SOWAHD PHOSPHO1 CENPT KCNN2 AHR CTDSP2 RAD23B SLC35D3 UGCG CAPZA1 ATXN1 ASRGL1 LAP3 EIF5A GDPD3 NPEPL1 ATXN10 TNIP3 CILP DUSP16 GNG11 CA11 RGS5 CCNP PGCKA1 PDE9A JAG2 CREBBP PGAP4 NIFK TOX ORAI1 PARP1 FOLH1 IL12B DUSP14 GAST HOXC6 MEGF11 FBXW5 DLX4 METTL21A FASN DSG1 CPNE2 CHSY3 FMR1 PLEKHF2 INTS7 PMM2 TEX30 CENATAC

Column: srep13413-s1.xls-Table_S2-Unnamed_4
Caption: Supplementary Tables S1-S5
Genes (1176): TSPAN14 CAPN6 GRB10 EEF2K IRF1 CEP170B MARVELD2 ATP6V1C1 PLEKHA4 PDCD2L EXPH5 DPPA2 LKAAEAR1 PREP PPP1R15A CTC1 IGFLR1 SCO2 CNTNAP4 DBT FUS OR2C3 NOS2 TMEM98 RIT1 ODC1 COCH FCER1A PPIF BTAF1 CRB2 MATK RND3 DTNB H3-5 GYG1 FCRL3 CDIP1 CD52 CCL14 NADK BMPR2 LILRA3 EXOSC8 CHRM3 GPR37 C2orf81 DCN FNTB EIF4ENIF1 PRR21 CCDC124 INTS10 PCBP3 DNAJC22 NCS1 SCN2A DOCK5 CDC7 PSME3IP1 EPHB1 CCDC125 E2F6 NANOS2 CCDC137 MECR PLPPR2 TSLIG3A HTR3B SCNN1B FAM25G AQP4 TEDC1 FBXO25 KCNK6 KIF13B COASY DBNL TTC31 TREML4 MBD3L5 SCGB1D4 CCND3 FBXO22 KCNK10 ASS1 DPY30 DDX18 GGTLC1 LFNG ZNF799 SPACA9 NLGN1 RAB27B GCG ME1 RHNO1 GPR150 DNAJC5 ARHGAP30 LCE1D CCDC77 C19orf44 EVX2 STEAP4 CUTA NOL4L LRRN3 SPICE1 DEF6 HIVEP2 HSPH1 FHOD1 APMAP ATG14 BFAR CERT1 RMDN1 ST8SIA2 RAB33B FNDC3B HLF HOXA7 MAFF MGARP ASXL2 HSPA1L PEX2 VPS26B EMC1 CADM1 ENPP5 ALOX5AP KDM5D FOXR1 HBM HLA-C CRISPLD2 EFCAB13 TRIQK SCG5 PPP3CC MACROD1 CD320 CCDC106 DBX1 CDH23 CLIC1 ELP2 TUBA3E FGF7 DOK4 ADGRF5 CKMT1B HJV LTF CTTNBP2NL MPP7 DHRS12 RHBDF2 GPX5 SYT8 MSANTD3 GKN1 HCRTR2 GCC2 OXSR1 CNR2 TYSND1 PRAC2 CASR CCDC88B TM4SF19 HSPG2 EVPLL IL1RAPL1 CUL4B PRELID3B FBXO30 LRRC37A2 LRRC32 CD109 CD164 HS3ST3A1 ATP6V1G3 LRRC45 FAF2 CLDN14 MARVELD1 IFT57 SELENOW GPD2 MATCAP1 UNC5D DTYMK LAMB3 GNRHR FIRRM DGUOK MTRR CDH20 NDUFAF5 CD63 INPP5B OTULIN MTUS2 TUBA1A HOMER2 KPNA4 GLRB CLPS EXOC5 HMX1 VWA7 GNE RAI14 CAMSAP2 RRAD RUSF1 LRRC3B MAGEB16 FZD6 AMBP CCNB2 TMEM52B OSGIN2 CLCN5 KCTD13 TMEM47 SMUG1 IER3 EIF2S3 CDKL5 GAPVD1 DLL4 DPT CACNA1I MED31 PLEC EIF1AD ZNG1B DHH CLEC1B FAM78B DLD TEP1 H2AC25 GRID2IP C1orf56 MEMO1 AP5S1 CNOT10 WDR31 SAMD12 GASK1B RPL10A FSIP1 JOSD1 DNM3 GAGE4 ARLN SC5D COG5 CPTP CCNA2 COX18 IP6K1 DDR1 NRBF2 DEFB4A RPS27L PRAMEF9 SURF4 TRMT44 CTNNAL1 SRD5A2 ADGRD1 CASC3 PARP12 GZMA PPP1R9A CMKLR1 MAP6 FDFT1 PXMP4 DSC3 CELF5 MAGEC2 EIF3G TMEM109 NXF3 CERK SLC2A5 FARSB MR1 KCNA10 CNIH4 GABRQ VXN NKAPD1 FTSJ1 GP2 PLEKHH2 MYLK4 HNRNPL GRK3 CDC25A ASPA PNRC1 FNDC9 E2F8 CCDC89 NAALADL2 CXorf49B SGK2 MTMR4 FAM8A1 IL22 HAPLN1 CACUL1 CSF2RA BNIPL RNF24 ANXA1 ENPP3 DEMA1 XKR4 OPLAH DSEL TMA16 CIB1 GPR132 MAST4 HOXA5 CNPPD1 PLA2G7 PRSS50 STAT1 SRD5A1 RAB35 ARFIP1 PATJ MMAB CD177 AAR2 METTL17 SACK1E GMPPA ASB10 TRIB3 SCIMP CHMP2A HSPA1A COMMD1 CX3CL1 OR10H5 IGDCC3 CEBPE LHX5 FCGR2B PRELID3A GPR101 GALC CLCNKA KLHL32 CTSE ATP6V1D BOC SH3BP4 ESRRA ST6GALNAC6 CFAP298 CHD3 ASCC1 FGFR4 ACY1 FAM174B UQCC3 MAP3K14 DPY19L3 PMAIP1 MED11 MFHAS1 ASL MICOS13 MTCL2 NEO1 CADPS2 DSTYK HARS2 RHPN2 FAM171A2 FAM169A DDX10 FANCD2OS ODAD2 ETFDH DCAF12 DDX51 DOCK6 HDIP1 FNBP4 CHST11 COL27A1 GJC2 FGFR3 CCR5 ITPKB TYR SCCPDH HSD17B8 HAUS8 GPN2 NR4A3 SACS H2BC5 DAP3 BSPH1 STK40 SELE PCDHA4 SMIM12 COL21A1 CMIP EIF2B4 CAPN7 MESP2 ZNF215 CHRAC1 ERMARD SLFN12L DPY19L2 CACNG4 CPEB2 CLCC1 HIRIP3 EID2 PHGDH CAPZB GRAMD1B LTK HSPB6 KANSL1L GID8 DHCR24 SUSD6 NFATC2 CHRDL1 C12orf42 RAB1A RAB27A BIN1 CAMK2B CA7 CCT3 CARD14 HADHB GPR88 CDH9 DUSP3 FGF16 KRT17 CYP3A5 TOP1 TSPY3 GJA9 TRPC5 ENTPD3 LOX RAB3IL1 C11orf86 CENPK LYSMD3 EEPD1 LYLDT1 TMEM117 CFP ERCC6L2 DNAH1 FYN KLF3 CFAP300 MRPS25 CHST3 FAM50A C16orf54 PRIMPOL COL9A3 CNKSR2 FUCA1 NUP62 CFAP43 GTF2E1 GEMIN4 GABARAP AGL C1orf159 AMY2B CLDN8 MPDZ GGA3 LRRC8E TIGD1 FEZF2 SLC22A16 PID1 GPR78 CRYZL1 TEF GRB2 SSBP4 MAPK3 CA2 HES4 SPCS3 GFM1 HCRTR1 MEX3D CISD3 TNF DPY19L4 FLNB FOXK2 PCDHB16 CHMP5 MRRF STAT3 KRABD3 DDX31 C1orf226 ARSF SOX17 TUBA1B NIF3L1 MALL CDCA7 EXOC3 RUVBL1 FAM234A PLK3 CRHR2 NBPF6 ATP5F1B COG3 CHERP IAH1 CPNE5 EIF6 PNLIPRP3 ACOT6 CSNK1G2 IL37 EIF2AK1 BTN3A3 MAP7D1 NTSR2 IDS TCN1 DPH5 MALT1 EHMT1 PGD CPA5 DLG4 STYX MMP16 CDC5L FZD5 AIG1 MAP6D1 HPCA NRDE2 KCNJ8 GALNT10 MUC5B RGS2 MYO19 NTN5 LGI4 IGSF21 L1TD1 DDA1 CKAP2L CHCHD3 C20orf173 HSP90B1 IFIT5 ADGRG1 CTAGE6 MED18 MCEE ERI3 WWC3 YJU2B HTR3D TRIM25 SMIM20 CACNA2D1 TEFM RAB43 CAPRIN2 CCNO MCMDC2 SAYSD1 NTRK1 ECD SLC39A12 CST6 CEP112 UFL1 CSNK1D VCAN ANXA5 GDI1 METAP1D C1S CREB1 GIT2 MCM3 GAS1 EDN1 PJVK ELOVL2 SPOCD1 MAPRE3 CBLB CPXM2 GPT2 GHR SMAD3 FBXO6 ERICH5 FAM178B CHST10 CSPG5 PTPN2 SAMTOR DDX11 GJC1 CCNQ CDH12 BTF3L4 PKP2 SMDT1 EDF1 CRBN CCDC34 ST6GALNAC3 IL36RN HAND2 CHRNA5 CR1L COL3A1 MITF APPBP2 ITGA8 RPL11 DCAF15 OAZ1 CHD7 DIXDC1 ESD ADH6 B3GAT1 SPATA31H1 CRABP2 TICRR ARHGEF2 E2F3 CLEC1A GP9 OR6B3 PIM3 PCDHB15 HCCS IL9R RAB32 B3GNT4 CHLSN EIF2S1 MADCAM1 ATP5MJ BCCIP DNAJC21 ATM CAST METTL18 CRYAB CALHM5 APOBEC3G CATSPER3 HEXIM2 ECHDC2 NCLN ZNF526 ATP5PF OR13H1 PELI3 CCDC148 C4A AGAP6 C8orf58 CEP63 CCDC82 RMND5A HMGN1 MRPL4 ICOSLG BRAT1 MCTP2 DISP2 PPIC CES3 DOLPP1 LALBA CYSLTR1 SEL1L2 EVC RFPL2 KLK5 FADS3 PSMC3IP CCL15 MIIP MLKL DGKZ CYLD C11orf65 LY6E TRMT11 SPATA6L BTBD6 EML5 CLVS2 POU5F1B EDA LMTK2 PMVK SLC6A5 VPS26C GLMP ANO6 CDAN1 LAGE3 ACKR3 PIN1 ERAL1 IFI27 HIPK3 CTNNB1 LCOR NSUN3 GXYLT2 CBY1 MFSD6 CDS1 PXN CDC42BPG GEMIN6 GFRA4 CDHR1 MAGEB2 CD69 GBP1 SAA1 CBLN2 GRB14 C11orf52 CLIP4 STPG2 MVP MAP2K1 PBDC1 PHLPP1 PLXNB3 KLHL21 SUPT20HL2 GPR22 LIG1 CHMP2B CBX7 CHMP4B KPNA7 HINFP CACNA1E CCNDBP1 C5orf47 MCC TMEM200C SLX9 MGME1 DDB1 MAP1S SLC2A14 PCNX3 PSMA3 C2orf69 NHEJ1 TGIF1 CARM1 DYNC1I1 GRK4 CCDC87 CMTM3 ADAMTS2 FCHSD1 GPSM2 RNF128 PRKAG2 HAUS7 FOS CARD10 NUCB1 RCSD1 S100A7A ZPLD1 PAX6 IGF2R CACNA1C PGS1 CDRT4 TCAF1 CPAP LAMC3 DCX LRP6 AP2B1 JAM2 NDFIP2 PELI2 TMEM236 TP53BP2 BIRC2 RHBDF1 ISCA2 HNRNPA2B1 TCEAL3 RELB KLRG1 SEMA5A DYM ETV3 SMIM29 ZNF689 ATP6V1F CXCL8 BOLA1 FBRSL1 TIFAB HYAL2 PIP5K1A LRRFIP2 IGFBP5 MCHR1 DACT2 DDAH2 ANKRD7 BCL2L14 DHFR2 ROCK2 CHD8 TNFAIP6 CHST6 KLK1 POMGNT2 DCP1B ZBTB21 C7orf25 DEF8 GGN DNMT1 CES2 FRMD4B PPP1R26 EMC7 GPRASP1 EXOSC10 IMP3 DNAAF5 GAGE10 HAS3 MFAP3 OSBPL11 SP5 DCUN1D2 EIF4H DENR HHIPL1 CCDC74A CLDN5 CDC42EP3 NECAB1 PLN MTUS1 ANGPTL6 PSMA6 LCN2 PJA1 HES5 ASCL3 PLIN2 BUB1 IL17B PEX39 LOXL4 CRABP1 MIMS2 PIGT CORO1B ENTPD2 PPIL3 MTCL3 G3BP1 PAAF1 CLASP1 ABHD17C GPR176 C1QB DMPK GTF2E2 RTL1 P2RX4 OASL CRLF3 CHMP4C CABCOCO1 DUSP9 LMTK3 BRI3 BAHD1 COMMD3 CCNB1IP1 LBH UBALD1 CHD6 MTG2 UBE2L6 FNDC3A SHLD2 PPM1K MIS18A CYB561D1 SCGB2A2 KCNE4 HERC3 SPSB2 FAM180B IFT80 CCDC186 ZNF775 PLEKHG5 OAS3 IZUMO4 FAM13A LUM ID1 RPL13A STX1B YJU2 APOC1 ERP44 YAE1 GPATCH4 GBP2 DCTPP1 LAMA2 HLA-DRB5 RIPOR1 DLG3 CEP19 MMD2 DAZAP2 EIF3A CHAF1A PPP1CC DAP PTPRB ASB7 POLB GORASP1 GNG10 CT45A5 CYTH1 CHD5 CEACAM1 PANK2 FBXO32 GALNT18 PAPLN PABPC1 DRG1 ATP11A HELT PCDHGA2 CNTN1 SOD2 CELF2 CPNE1 PLSCR1 GRB7 DPH1 CCT7 CEACAM19 LYRM7 GLP2R PAICS PON2 VSIR PREX1 SACK1A COL7A1 MB21D2 P3H2 ALAD MPHOSPH6 ATXN2L BBS1 TNFAIP1 EDEM3 FUT8 SPECC1L KCTD1 HOXC9 CSNK1A1 RILP CILK1 METTL21C BSND KRT34 ZC3H12A C1orf198 CR2 PFDN2 CREB3 RGS7BP IFITM5 AKR1C8 GRIN3A SV2C MEF2A ARF3 ZFP2 PRRC2C TMEM253 IFIT1B CNFN BTD ADH1A SH3RF1 HINT1 ALDH2 MS4A2 TMEM240 ELOVL4 NIP7 PCBP1 RAMAC FAM219B IMP4 B9D1 DHX37 KCNJ6 DZANK1 RNF213 PIGM ESM1 CSF3 C6orf132 MIB2 C1orf35 CCDC85B NR2F1 ARVCF PSMG1 GLMN ACAA1 MPP4 FURIN JMJD6 CCNJ ANAPC15 FCAR CAMSAP3 PPP2R5D DHX16 GAS6 XAGE5 FPR1 CORT CATIP DNA2 GORAB KCNAB2 DGAT2L6 ALDOC DYNC1LI2 FASTK HCFC2 CD68 FEZ2 EIF3L SNX24 PRB4 CXXC4 CD3E KCNG4 AUTS2 ATP6V1H NSF SBNO2 CCDC198 SPATA2L FHDC1 CEBPZ FANCL ZBTB3 LY6H GMCL1 COQ7 D2HGDH PRR12 SYT4 FRS2 DYRK3 ANPEP KRTAP19-7 DAB2 DHRS2 SLC41A1 FNDC4 CPZ CLINT1 ALDH3A2 MRPL30 REG4 CDK11A SLC25A15 GATD1 KLHL8 FAM120A CTNS ARHGAP23 ELOVL1 SLC37A2 DNAJB12 CCR7 CCR2 METAP2 PSMB2 CYP20A1 CPNE7 CDH11 CHIC1 DNAJA3 CCDC63 DNMT3A DDX49 POLR1B JPT1 ERC2 VMP1 NAB1 GPAA1 GNPTAB CLN3 HAX1 EHD3 SIDT2 IRX2 C15orf40 CYTH2 ITGB1BP1 MTMR14 FBXW2 RASEF HM13
